Gene lists read by software from the paper's tables and supplementary files (Rummagene). Names were converted to human gene symbols, whatever the organism studied; row order is not kept.

Genes (286): ABCA12, ACER2, ACTA2, ACYP1, ADAMTS7, ADGRF4, ADM5, AHNAK2, ALDOC, ANG, ANK1, ANKRD2, APBA1, APOH, ARHGAP33, ARHGEF39, ASPM, ASTN2, ATF3, AURKB, BCO1, BIRC5, BMP6, BPIFB1, BRICD5, BTG2, BUB1, BUB1B, C2CD4C, CA9, CACNA1D, CACNA1G, CCN1, CCN2, CCNB2, CCNL1, CDC25C, CDK1, CDKN1A, CEACAM5, CENPA, CENPE, CENPF, CENPH, CHGB, CIMAP1B, CKMT1B, CLEC2D, CNTRL, COL17A1, CP, CPA4, CREB3L1, CRISP3, CSRNP1, CTSK, CXCL2, CXCL3, CXCL8, CYFIP2, CYGB, DEPDC1, DEPP1, DISP2, DLGAP5, DMC1, DNAI3, DNAJC12, DOC2B, DOCK2, DOCK8, DUSP1, DUSP6, E2F8, EBF4, EFCAB10, EFNA1, EFR3B, EGR1, EGR2, EIF4A1, ELAPOR1, ELFN2, EME1, ENTPD2, EPHB2, ERBB3, ERFE, ESPL1, F13B, F7, FAS, FBXO43, FDXR, FGA, FGB, FGG, FGL1, FLG, FLVCR2, FOS, FOSB, GADD45B, GALNT9, GALNTL6, GAS2L3, GJA3, GNG2, GOLGA8N, GREB1, GRIP2, HES1, HES7, HLA-DMB, HMGB2, HMMR, HSD17B13, ID4, IER2, IFITM1, IFITM2, IGFBP1, INA, INSL4, IQANK1, ITGA10, JUN, JUNB, KANK3, KCNB1, KCNH1, KCNMA1, KCTD19, KIAA1549L, KIF11, KIF14, KIF15, KIF18A, KIF18B, KIF20A, KIF23, KIF2C, KIFC1, KLF10, KLF2, KLHDC7A, KLHL4, KLLN, KNTC1, LAG3, LBP, LOX, LPAR6, LRRC32, LXN, MAFF, MTFR2, MTMR7, MUC2, MUC5AC, MUC5B, MXD3, MYOF, MYOM3, MYPN, NAV3, NDC80, NDUFV2, NECTIN4, NEFL, NEK2, NFKBIZ, NIPAL4, NOX1, NPTX1, NR4A1, NR4A2, NRARP, NRGN, NRTN, NTS, NUF2, NUSAP1, OPN1SW, P2RY2, PADI2, PBK, PCDHAC1, PCDHGB4, PCLAF, PEAR1, PIF1, PIK3R3, PLB1, PLEKHG1, PLK1, PLK4, PLXNB3, PNPO, POU2AF3, PP2D1, PPP1R15A, PRG4, PRR29, PRTN3, PTAFR, PTGS2, PTTG1, RARRES1, RASD1, RIBC2, RPL36A, RRM2, RTN4RL1, RUMY1, RUMY2, RUMY3, RUMY4, S100A3, S100P, SALL4, SAMD11, SCHIP1, SCNN1B, SDR16C5, SERPINE1, SERPINI1, SERTAD4, SESN1, SESN2, SGK1, SGO1, SGO2, SH2D5, SLC43A2, SLC52A1, SLC6A17, SLFN13, SLPI, SMOC1, SMPD1, SNAI1, SNAI3, SNAP25, SOCS3, SORBS2, SPAG5, SPATA18, SPATA31H1, SPC25, SPOCK1, SULF2, SUSD5, SYCP2, SYNC, TCN1, TF, THSD1, THTPA, TIGAR, TM4SF20, TNFAIP3, TOX3, TP53INP1, TRIML2, TROAP, TRPM6, TTK, TTYH2, TXNIP, UBALD2, UBE2C, UCN, VDR, VIL1, VKORC1, WNK4, XDH, XKRX, YBX2, ZC3H12A, ZFP36, ZGRF1, ZNF410, ZNF425, ZNF43
Column: JMV-95-0-s002.xlsx-RNA_sequencing-Gene

Paper: PMC9877973
